Paper: PMC5288181
Gene lists read by software from the paper's tables and supplementary files (Rummagene). Names were converted to human gene symbols, whatever the organism studied; row order is not kept.

Column: oncotarget-07-53230-s006.xlsx-Diff_Expressed_p_0_05-Gene_ID
Caption: as compared to mock treated cells (≥ 2 fold change and p ≤ 0.05) (**Supplementary Files S5**)
Genes (219): SPDL1, DEPDC1B, H2AC7, CCNA2, H2AC11, CCDC34, CENPW, H3C4, H2AC8, KIF18A, CDKN2D, CDCA3, ORC6, CIP2A, POLQ, H2AC4, MZT2A, COQ2, EXOSC8, NPY1R, E2F8, H4C8, MAP1LC3B2, ZNF724, NPR3, OIP5, ANLN, CCNB1, CDKN3, NEK2, PAXX, CBLN2, BOLA3, SCD, CDK1, CXCL14, CYBRD1, YPEL2, VEPH1, SAXO6, SYNPO2L, H1-5, CENPL, SERPINB8, KIF23, CENPA, BOP1, HMX1, UPK1A, MAD2L1, AUNIP, ODC1, NUF2, CDC20, H3C3, H2BC9, PTPRN2, TEDC1, LYAR, MICAL2, H2BC17, TP63, H4C1, CYP4F8, MT1X, H2BC18, CORO1A, KIF15, H1-2, TM4SF1, CHN1, HSPA4L, LOXL4, AMTN, NEIL3, ZNF787, CENPU, H4C2, ZNF579, H3C8, GTSE1, MZT1, CDCA2, AURKA, NICOL1, MCM10, SRGAP2C, H1-3, DLGAP5, RPS16, H3C15, MCRIP2, MAGOHB, ARHGAP11A, CHTF18, GGH, ARHGEF39, CYP4F3, SLC52A3, TENT5B, H2AC25, ABHD17A, HPGD, H2AX, COQ3, H3C1, MMD, KNL1, DDIAS, PDK4, UBE2C, BMI1, CALCOCO1, HMGCS2, DSCC1, NCAPG, PDSS1, KIF4A, MYBL2, H4C12, CTSF, BUB1B, H2BC5, SQLE, SERPINA1, HMMR, DEPDC1, MIF, H2AC21, H3C2, H2AC20, HMGN5, AJUBA, FBXO5, HES6, H4C3, RDX, H3-5, SLITRK6, FADS1, METRN, TMEM38B, CEP55, H3C7, CST4, HSD17B11, H4C15, IFRD1, RNASEH2A, PTTG1, PSRC1, H1-4, CENPN, CDC25A, SERPINI1, CENPE, UPP1, LRR1, ZMIZ1, KNSTRN, KIF20A, H2BC11, H2BC26, H2BC14, ABCG1, H4C11, DPYSL3, GLRX2, RAD51AP1, NUDT15, HJURP, CCNB2, ANXA1, SKA1, RAB32, DCK, ACAT2, CST1, LRRC26, H2AC17, ABTB1, COMTD1, COL9A2, TRIP13, SLC16A6, IER5L, GPRC5A, AREG, H3C13, BIRC5, H2AC16, H4C14, BORA, H4C4, H2AC14, H3C10, NDC1, CTU1, CEP78, UBE2S, HYLS1, PARPBP, C12orf75, H2BC13, CENPI, CENPF, CADM1, TNFRSF12A, CHAC2, MUC1, C2CD4A, SPAG5, KIAA1217, SLF1, XRCC3, H3C14, BPIFB1, PBK, H2BC3

Column: oncotarget-07-53230-s002.xlsx-Diff_Expressed_mRNAs-Unnamed_0
Caption: we identified ~1,542 mRNAs and 371 lincRNAs that are differentially expressed (Figure 1B, and **Supplementary Files S1**)
Genes (1427): NUF2, PCDHGB3, RNF122, PPAT, SIK1, TMEM86A, LSM2, ISG15, HOXB2, ARMCX1, BTBD9, PRRG4, ROMO1, GNLY, NRAS, LRRC47, SPOCK1, SNRPC, ARL16, SELL, AKAP1, TOM1L1, SLC24A3, CA12, SLC66A3, RNPEP, UBE2D2, RPS6KC1, ADAR, CDCA4, OST4, NXPE3, GFUS, PARD6B, GUK1, ENPP4, PDIA4, FRAT2, BST2, ADCK2, PPARG, NPTXR, FZD3, UBE2E1, CPD, KLHL22, ATP5IF1, TSR2, ACP2, SRP9, EMD, RPS21, PFDN5, POF1B, HPRT1, ACBD6, ARHGAP26, PBX2, MRPL55, MOK, C1orf226, CTSF, PFKFB3, ZSCAN18, VCF2, CABYR, UBE2L6, TMEM131L, COX7A2, NAT1, NFIC, MACC1, CMPK1, ARPC5, AGR3, DDR1, PCDHB14, LMAN2, GABRP, MAP3K9, PIAS3, FAM114A1, AP1M2, SCD5, CAPG, SACK1H, CRIP1, NUPR1, CMYA5, PFN1, PLEKHS1, SCGB2A2, ZNF75D, STMP1, TFF3, SAP30L, RPL17, RGS4, PHF12, NDST1, HDAC1, SERTAD4, CMTM3, CERS2, IFIT1, LYPD6, IDH3B, DEDD, GSDMB, CMTM8, INSIG1, PPCS, DCXR, PCDHB10, SDC4, KAT6B, GBP3, RHNO1, BMPR1B, ATP6V0C, EXTL2, NDUFB3, ZNF652, DSTN, TUSC2, KAT7, DYNLT3, ZNF92, NFKBIZ, MZT1, ELOB, PXYLP1, LMNA, SLC2A10, ZFAND6, TFB2M, SLC41A2, PDGFA, STK26, GATA3, RPIA, MOSPD3, TTYH3, CASP7, HES1, STAT2, BAX, GALNT2, ZNF69, ZNF626, PSD3, PPIF, SPOP, MRPL33, STXBP2, TCN1, FRK, CYP4X1, GXYLT2, ZCWPW2, MYBL2, KDM5B, IRX3, PCDHGA10, PRAF2, OSGEP, FST, BLVRA, OLFM2, ANGPTL1, RPA3, SZRD1, EIF3H, PSMA1, MAFB, ASRGL1, UBXN10, NME1, ADCY1, GREB1L, PRKAG1, OCEL1, WDR83, ZBTB22, DCTN6, PRRC1, FOLR1, COX16, PON2, TRAPPC3, SLC50A1, CCNC, FLVCR1, FAABTP, POGLUT2, RIN2, TUBD1, RPS7, CCDC71L, AGAP3, MT1F, PDF, TBL1XR1, FAM229B, PERP, CACUL1, ACTR1B, BORCS8, ENAH, CTSD, DBI, NFU1, WNT5A, ANKRD42, RAB4A, PIR, RPL41, LGALS3BP, STK35, TOX3, PIM2, NFIA, SSR4, LAMTOR2, EPB41L1, S100A1, PRR15, PFDN6, GAL3ST4, FRS2, ATP5MK, TUBA1C, AATF, STK39, TUBB4B, VMP1, ORMDL2, TM2D1, MAGEH1, COP1, RUNX1, MUC5B, ZNF362, PLPP5, UQCC5, ANAPC11, OLFML3, NDUFA13, PAX9, GALNT6, AP1G2, PPIC, CHTF8, PRSS16, NDUFA3, PSMA4, CISH, ZCCHC10, SPRTN, SIRAL1, CDK2, GIMAP7, SP100, ARMC10, NQO1, KDELR2, UHMK1, TSPAN15, COXFA4, ID2, MVB12A, ATP6V0B, PCDHB16, IFI44, VCAM1, ABHD17C, VASP, PRSS23, ZNF649, SPINT2, ARL8A, RNASEH2A, C4orf33, PHB1, NUFIP2, CPED1, IKZF3, PYM1, CCDC170, MORN2, SLC19A2, SFN, COL3A1, RPS6KB2, HHAT, CNPY2, CPNE1, TBCEL, TACSTD2, RFK, SEC61B, NDUFS5, ELOC, SERPINA3, SH3D19, MLLT1, PRDX6, C2orf76, CNIH4, ARF5, PYGO2, TIPARP, OMD, SNX7, SSU72, EFR3B, MYCL, PEX11A, GALNT5, CD2AP, ADGRG1, FASTK, HERC5, DOK1, TFPT, SLC24A2, SELENOS, AQP3, NDUFA2, TTPAL, HNF4G, SSX2IP, UQCRHL, ZNF669, UBE2J2, YRDC, ETFB, PYCR1, TINCR, PABPC1, CLEC14A, KIF1C, VKORC1L1, ERBB3, RPS12, SCGB2A1, BRD1, RPS27A, P4HA2, STIMATE, TFF1, CANT1, AKIRIN2, SLC39A7, APPBP2, NEFH, ZNF746, KIF13A, HOXD8, JMJD7, IFI27, SLC25A44, SYTL4, NFKBIL1, NUCKS1, NPLOC4, CGNL1, PPP1R3C, PTS, RSAD2, NHP2, ARID4B, FAM168A, GREB1, LEAP2, RTL8B, TBC1D9, SEC22B, PFDN4, MBOAT1, PREB, ZNF300, SMPDL3B, TCAIM, CEACAM5, IFI6, RSPH1, CXXC5, RBM11, SMUG1, PRR13, SAC3D1, USP32, ARMCX2, MRPL20, GPR160, RPL19, NUP85, DYNLT2B, IDNK, STT3A, FAM32A, PAGR1, ARHGEF6, BPNT1, ATP6V1F, DLGAP1, CMAS, ARL6, WBP2, TMEM218, GMNN, SSH2, LYST, SPAG9, MPC2, ZNF552, GPD2, CSNK2A3, TFG, COL1A2, S100A13, COMMD6, MGST3, APAF1, GPR52, CDK15, MEX3D, P4HB, TMTC4, CD63, NUDT16L1, RNF187, UBE2A, IPMK, TXN, RPL39L, PRDX5, EMC8, GRP, RRBP1, PTN, SRA1, IRAK3, R3HDM2, CDR2L, TSNAX, DBNDD1, MLLT6, TMEM208, RNF146, C19orf33, TPI1, SLC61A1, THBS2, TMEM125, REEP1, TXNDC16, ISCU, MEST, NIBAN1, SATB2, AGRN, PRKACB, SLC41A1, LMCD1, YOD1, AKR7L, TMEM120A, C1QTNF3, MFSD12, EMC10, MTNAP1, ESR1, ST6GALNAC6, NT5C3A, DCAF10, ZNHIT3, ZNF217, MAN2B2, MCRIP1, IFNGR2, BCL9, SLC24A5, RPS27, PLAAT3, TSR3, H2AC13, MEX3A, CHMP4B, CEP126, PSMD11, OMA1, IRF2BP2, SELENBP1, SH3BGRL, CMIP, SAA2, FAM241B, DRC8, ARF1, DUSP23, GJA1, PIP4K2B, PSMD3, DYNLRB2, PLA2G4A, POLB, PPP2R3A, CLEC4A, TGFB2, C1orf210, TASL, ZNF395, MRPL15, SUB1, MRGBP, G0S2, LYPLAL1, RORC, UBFD1, SLC29A1, CLDN4, EIF3E, PLAT, C1RL, TRIP10, CAMSAP2, UQCRQ, RAD51, BPGM, MACROH2A1, SLC66A2, TEAD4, MBD6, XBP1, DNAJC14, OTULINL, SFRP1, EXOSC1, HTRA1, SPCS1, MTUS1, MAGED2, TLR5, TBCC, ZBTB41, LYRM9, EIF2AK2, SUCO, NDUFB11, PPP1R9B, OBI1, ADIPOR1, ZSWIM6, ZNF674, HAUS8, ACACA, NPM3, C6orf47, RTN1, MCF2L, KDELR3, CCND1, PPDPF, ATG12, TCF19, ATP6AP1, SLC9A8, MAML1, HIGD1A, TLNRD1, RALGPS2, TSPAN1, TRAPPC6A, HMCN1, COL1A1, SLC1A5, ASAP3, PCSK6, TPBG, MANF, MRPS24, NDUFS2, HOXC8, ZNF883, RWDD3, TRIM58, NHLRC1, HOXC4, CD36, MOCS3, PUDP, TMEM41B, SNRPF, PSMG3, H2AC7, AGPAT1, GPC6, CMPK2, QSOX1, METTL18, ZBTB2, HACD4, WDR26, SMYD3, JCHAIN, POFUT2, JAM2, RPLP1, ZC3HC1, ARHGEF2, MUC1, MYO18A, RABL2B, PRPS1, FASTKD5, EEF1B2, GRHPR, ATP8A1, BROX, NUP133, AGR2, NDUFB4, GRINA, ETFRF1, FIBIN, TPD52L1, COL4A5, COX20, TMEM256, ANKEF1, EMB, MME, PLAAT4, WFDC2, RARA, TEAD2, CTHRC1, MEPCE, IGFBP2, USP19, F2RL2, ZNF678, NTPCR, BCAS3, CBX4, PCLAF, IFT122, PARL, AHCY, LRRC31, EEF1A1, SDF2L1, PBXIP1, SHISA2, PIN4, GOLM1, ANKRA2, LRRC59, MYB, ABHD2, FBXL20, COX7B, SLC25A38, C6orf62, GNAI1, SNAPIN, UQCC1, ABRACL, TBC1D8B, NME2, GLIS2, RASSF1, CYSTM1, PCDHB5, CILP, PMVK, TRAF5, SORBS1, PARP1, KRTCAP3, COMMD5, HCAR1, CYTIP, IFITM3, S1PR1, PTP4A2, RGS10, ACAD9, PMEPA1, BMP4, AMACR, GSTP1, GID8, ASCL2, ARFGAP3, PPP1R2, PKIB, SLC44A4, GPX1, RNF181, TMEM158, KLF4, SLC4A2, SMIM15, NSUN3, TFAP2C, CSRNP2, TSTD1, OTUD7B, PCDHB13, TAF5L, UBALD2, VMA22, FHL1, TMEM219, NUP93, FBP1, DDX60, SLC37A1, DBNDD2, NFKBIA, PDIA5, CAPN2, ADRM1, OLFML2B, CAPS, IFIH1, S100A8, HEY2, TNC, SPON2, METTL26, SIX1, CELSR1, FASTKD3, PGBD2, TAX1BP3, SGPP1, SELENOK, AMOT, SPATA17, MINDY1, TOMM7, TRIM11, PIGX, IER3IP1, ABT1, GATM, PI3, KRT10, TMEM14A, TRMT1L, LIN9, CAPN8, EXOC8, TMEM45A, ARMCX5, FAM110A, ELOVL2, MPLKIP, TNIK, DTX3, NR2F6, SLC35A2, SLC22A5, CACYBP, RPL37A, AKT1, TADA2A, AKAP5, TOB1, ZNF703, MAGED1, MRPS18B, DMD, EXOSC4, MCAM, B3GAT3, PAIP1, GCNT1, RPL35A, OVCA2, TMSB10, FSAF1, TIMM17A, GLUL, DAZAP1, MRPL9, TIMP2, IFIT5, DNAAF2, HDGFL3, TMSB4X, SRARP, PLSCR1, COL8A1, SRXN1, GFRA1, CBX7, MYC, HGD, COL8A2, CXCL9, SIKE1, S100A6, SUMF1, PTGFRN, ZCRB1, MEAF6, POP4, RBM45, PLCE1, MOCS2, H1-0, KCTD3, NMI, NOL3, ZNF577, DPY19L1, AHDC1, LRRC15, H2BC5, GRB14, S100B, ARF4, SLC39A6, ITGB5, KRTCAP2, B3GALNT2, APOL2, NRIP1, DRAM2, ISG20, PMAIP1, DNAI4, COMMD10, CRIP2, SERPINH1, TNFRSF19, PPM1K, EEF1AKMT1, NSL1, SERPINA5, DHCR24, ENTPD7, BEX3, IFI44L, TSFM, FAM20B, MDK, SLC4A8, MX2, ZNF281, CDK5RAP3, ZG16B, RDH11, CA8, ARPC5L, U2AF1, TRAPPC2L, RABAC1, PCDHGB6, TIPRL, FOXA1, SCG5, ZNF428, FOSL2, APMAP, CLIC6, TIMM10, ZBTB18, PCGF2, SCAMP3, EEF1D, S100P, DNAL4, DCPH1, TRPT1, ZSWIM1, NHERF2, PADI2, MMS19, TMEM25, CAPN1, FASN, KIFAP3, HOXC9, GATD3, MBOAT2, MRPS21, CLSTN3, COX7A1, STK16, ST6GAL2, NUDT3, ORMDL3, ZNF681, B2M, POFUT1, DSTYK, AKT2, EPHB4, GGPS1, TMCO1, BBC3, LFNG, LAMTOR4, SLPI, NACC1, SMG8, CTDSP1, RAB38, UBE2B, UPRT, SNRPG, REPS2, NINJ1, PROM2, CRYZ, VAPB, KLRK1, OGN, PLAUR, RRN3, SEC11A, GSN, IGFBP5, GADD45GIP1, SCUBE2, NDUFB1, TNFAIP6, ABHD16A, GET1, CACNB3, PCDHGA11, RAB21, TMEM9, F11R, SPP1, GNG5, FAM241A, IL18, PALM3, NDNF, USF2, CEBPB, TM2D3, CST3, KCNK1, TATDN3, DGCR2, BSDC1, TMEM242, FFAR2, RPL7, EMX2, PSMB9, RNF11, ARHGDIA, GADD45B, TRUB1, ARHGAP10, NPRL2, ALG14, TM7SF3, MARCKSL1, PTPRT, GDPD1, KDELR1, REEP3, GOLGA2, CTNNBL1, HOXC6, LGALS3, ASB13, CSTA, BCAS4, COA3, MB, ANXA9, GLB1, SLC25A37, SLC35A1, TMEM106C, DESI2, UBE2Q2, SIX4, DDAH2, SHFL, TMEM128, OCIAD1, RAI2, ATP5F1E, SLC7A2, FIS1, CPE, C12orf57, CD9, LYSMD3, RPL39, ZNF486, POLR3F, ALYREF, EPS8L1, NDUFC2, CLDN7, TMEM51, GLT8D2, TENT5A, RHBDL2, ANKRD52, ENPP1, LRRC42, HMGN3, SAA1, COA6, ATRN, GZMK, LGALS8, EPRS1, RBP1, PCDHGA5, RO60, TIMMDC1, C1GALT1C1, DHFR, COPZ2, PDGFRL, JUN, SLC35B1, RTP4, PSMA7, RAP2C, GNB2, COL6A1, CARHSP1, ARV1, CFAP126, TCEA3, UBL4A, TMEM98, EMC9, PEG10, PYCR2, ROR2, KIAA0930, TCEAL1, CLU, MIDN, TMEM263, TGIF2, SFXN4, KRABD5, EMC6, HERC6, CCDC167, IFIT3, SNRPB, LOX, UBTD2, PSMB3, AMIGO2, GOSR1, VTCN1, WSB1, CFAP20, TSLIG1, CLEC3A, PGK1, CDCA2, GDF9, MYO1D, GNPDA1, MORF4L2, HS3ST1, PSMD4, KITLG, KLHL12, HSPA13, PHF2, SLC35B2, PLIN3, FBXO16, MBTD1, EEF1A2, IRX5, ADIRF, CLDN12, ZFP64, WNT7B, FBLN1, IGF1R, MSX2, RPS3A, GSR, DTWD2, MZT2B, NDUFA1, PPIL1, FEN1, STK36, PSEN2, PCDHGB5, IRF9, RPL36A, CSTB, TSPAN13, BCAT1, DSN1, F13A1, EDEM3, CBR1, TCTA, ZNF439, INO80B, ANKRD39, OAT, SYNM, LAGE3, PDLIM2, SCCPDH, NAV1, FCMR, TTC39A, SOX9, CHMP1B, COL10A1, ZNF440, MX1, ASPN, ACBD3, OAS1, BUB3, PSMD13, RETREG1, HSD17B7, HMGXB4, SIRT5, MAMLD1, HMGN5, CDK1, TFRC, MYH11, ENSA, RALGDS, ACSL5, MAN2A1, ANGEL2, HSD17B6, GPX7, PPIA, TSEN34, NEGR1, SUMO3, SOX12, CAMK2N1, PELP1, TMEM141, WIPI1, DCTPP1, SFXN1, WDR54, SOX4, SULT1A1, BCDIN3D, CYB5R1, XAF1, CREB3, PBX1, DDIT3, VHL, TNFRSF25, KYNU, ATP5MG, RIGI, AMMECR1, CRLS1, MAPKAPK2, SEC13, PCBD2, ZNF740, TMC4, CDK5R1, VLDLR, SNF8, KHSRP, ARPC1A, ARPC1B, ITGB6, SELENOT, TRIL, PEX7, SF3B5, GASK1A, C1QA, CDSN, ID4, TSEN15, GPR107, TLCD1, STX6, KIAA2013, RGS2, PARP9, PAM, MMP2, MAFG, NABP2, ATOX1, AGPAT4, SNURF, SAMD9, LY6E, TMED9, SAP30, FGFR2, CEBPD, NTRK2, MATN2, CHI3L1, ARMCX3, OAS2, PUS7L, IFI27L2, UBE2F, TMEM204, CLK2, CRELD2, ISLR, ARNT2, CD3E, TXNDC5, C18orf32, NPM1, MOSPD1, AIDA, BLTP2, GJB2, OAS3, MAVS, CASP1, DUSP14, GNG11, LCA5L, ISOC1, TCEAL3, TUBB3, ASAH2B, ATP9A, EIF1B, ENPP5, DDX60L, S100A14, AKIP1, ARL3, MRPL52, IFITM1, HDAC7, SRPX2, GABARAPL2, EEIG1, ACTG1, RCC2, RBP7, NR2F2, PRKACA, CREB3L1, GCA, PCID2, CCN4, NDUFAF2, POLR2L, PTPRU, ATP5ME, VPS28, SMYD2, THEMIS2, MARCHF5, DALRD3, EFNA1, PSMC1, SPA17, SPR, PPP2R2A, CFAP36, MEA1, GNPAT, LSM1, TTC9, STK25, ZNF738, CAPN9, SLC25A26, TCEAL8, GPR137B, ADGRV1, AAMP, RAB5IF, RNF24, TOR1AIP2, RPL10, LGALS9, DYNLT1, PSMB1, B3GALT5, GLRX2, PLAC8L1, MAP10, MRPL41, TMBIM4, GPX3, MAOB, HSPB1, NBPF1, LAMP1, NAA20, COX14, GPATCH2, RNFT1, VGLL3, FNTA, RPS29, AMPH, YPEL3, DPM1, MRPL58, CA2, HINT2, PLEKHG3, CFAP53, FAM162A, TMED7, MUC6, CFB, B4GALT1, C11orf52, PGR, OXCT1, FLOT2, KRAS, TCEAL9, ASAH1, H4C9, SLC44A1, PIGF, COL5A1, PROSER2, STOML2, LUM, SHROOM1, SIVA1, VASH2, DACH1, TMEM107, LDHB, PPP1R3B, PPP3R1, PLPP4, RET, NECTIN2, SLC25A24, STMN1, RBX1, COX17, JUND, MAPDA, DEPTOR, GGA3, METTL25, ZNF768, ATP5MJ, MLPH, DPM3, UTP18, SVBP, PPP2R5A, BLMH, NDUFAB1, GPX8, GFPT1, BLOC1S2, GXYLT1, ESRRA, OAZ1, RPL6, COL5A2, NSRP1, HRAS, WWP2, COMMD3, NEU1, CIMAP3, SLC35D1, CDKN2B, TRIM8, SYNPO2, SMIM11, TLE5, SEPTIN8, GTF2H5, DENND1B, CAPZB, GIT1, ZIK1, NOS1AP, SUPT6H, TCEAL4, MARCKS, LASP1, AJUBA, COPS9, RNF2, IGSF3, AMZ2, PIP, FAM151B, LYSMD2, ZNF329, CNN2, ZWINT, VAV3, CXCL17, EFNA4, PAQR7, ARHGEF10L

Column: oncotarget-07-53230-s008.xlsx-mRNAs-Gene_Name
Caption: in cell culture, with concordant expression patterns (p < 0.0001, two-tailed Fischer's exact test) (**Supplementary File S7**)
Genes (17): ARMCX3, SCGB2A2, GNAI1, TNC, INSIG1, S100P, NFKBIZ, TCTA, MATN2, FFAR2, COL5A2, CAPN8, LDHB, SRARP, SCGB2A1, CEACAM5, TCEA3

Column: oncotarget-07-53230-s004.xlsx-Diff_expressed_mRNAs-Gene_ID
Caption: 34 lincRNAs as differentially expressed (fold change ≥ 2, p ≤ 0.05) (Figure 3A–3B, **Supplementary Files S3**)
Genes (222): TEX19, SEMA5A, CEACAM7, BEX3, ADSS1, CORO1A, ARMCX3, NME1-NME2, GGT6, VEPH1, KRT16, ROBO1, RGS16, ITGB6, GDPD3, SLC7A11, NRP1, CRIP1, SLC5A8, CEACAM5, LGALS1, ARHGDIG, ALDH1A1, NDRG1, HMGCS2, AKR1B10, ST3GAL5, KLK12, SLC44A5, PKN3, LDHB, CEACAM6, ASCL1, SYNE1, HLA-B, IGFBP2, LMO3, BASP1, NOSTRIN, GNB4, L2HGDH, LCN2, ISYNA1, SCGB1D2, MATN2, B4GALNT2, CYP1B1, DHFR2, S100P, TNFSF10, TIMP1, WASF1, TEDC1, GHR, GPC3, ABCC11, PIP, AMTN, KCND2, SECTM1, CLCA2, PARP8, RAB32, NFKBIZ, PPP1R1B, SERPINI1, H2BC26, RGS7, PNMT, STARD4, VWDE, THSD7B, CRYM, AKAP5, UGT1A6, CBLN2, ORC1, CDHR3, RNF39, MESP1, TNC, ZNF462, EGFR, KMO, PLEKHF1, CTSF, GPT2, ABAT, ELOVL6, SPRY4, ESD, SDR16C5, WDHD1, PEG3, STON2, USP51, BHLHE40, ZNF114, FAIM2, CST2, NPR3, DUSP2, YPEL1, ADAMTS1, RASSF2, AGR3, NLGN4X, MGAT4A, SNPH, TNFSF15, SRARP, B3GNT5, ST8SIA6, SDC2, HSD17B11, ODC1, CDH2, COL17A1, CXCL1, SCGB2A1, INSIG1, FABP5, ABTB1, MUC1, SLC7A2, MAT1A, BCAS1, RIPOR3, THBS1, PTPRN2, TCTA, PLXDC2, CST4, ATL1, APLP1, CBS, CGNL1, ARHGEF19, TP63, CYFIP2, ANO1, SEMA3E, GUCY1A2, GNAI1, SCGN, TCEA3, ANXA1, CALCR, CYP4F8, TGFBI, NRARP, SDCBP2, MTSS1, SLC16A6, SHISA2, PHETA2, MID1, DPYSL3, IFI30, RAP1GAP, YPEL2, ZNF827, ARHGEF39, CCNE1, CLEC7A, KLK11, DRAM1, CHRNA5, RNF152, S100A7, LGALS3BP, FERMT2, CASTOR1, ABCG1, KITLG, GPX8, PCDH11X, AMOT, ARRDC3, COL5A2, RAB31, FFAR2, SCGB2A2, DKK1, ADGRL2, GALNT12, HMOX1, GPC6, BRINP3, PHYH, TSPAN12, CXCL8, JDP2, GBP2, SAMHD1, DPYSL5, CAPN8, TSPAN8, CHAC2, CA12, TUBB3, RAB38, SYTL5, NIBAN1, GCNT2, SCD, BPIFB1, FMO5, CALML5, ASS1, VIM, CDH3, LONRF3, ERO1B, AJUBA, CYP1A1, HYCC1, SLITRK6, SLC22A17, CST1, TARP, ADGRF4
